Paper: PMC5164934
Gene lists read by software from the paper's tables and supplementary files (Rummagene). Names were converted to human gene symbols, whatever the organism studied; row order is not kept.

Column: v1.xml-Extended_Data_Table_1-a
Genes (49): PTCH1, ACTL9, ATAD2B, HMGA2, PHF19, GNA12, MAFB, SREBF2, SLC45A4, ABCC9, PTH1R, CDKAL1, ITPR2, LCORL, CPA3, RB1, MLXIPL, IGF2BP3, PLAC1, PEPD, TRIB1, HHIP, ZBTB7B, TBX20, FCGR2B, STRBP, KREMEN1, L3MBTL3, APOLD1, MTNR1B, NRIP1, IGF1R, HMGA1, IGF1, NT5C2, CLDN7, JAG1, EBF1, DTL, EPAS1, LPAR1, ADCY5, PLEKHA1, ADRB1, FES, ESR1, GPR139, C20orf203, INS-IGF2
